Gene lists read by software from the paper's tables and supplementary files (Rummagene). Names were converted to human gene symbols, whatever the organism studied; row order is not kept.

Genes (19): AGL, ARHGEF1, CS, G6PC1, G6PD, GBE1, GPI, GYS1, HHEX, MDH2, MMP12, PCK2, PDP1, PGD, PGLS, PHKA2, RPE, RPIA, TREH
Column: pgen.1005309.s011.xlsx-Sheet1-Abbreviation; pgen.1005309.s008.xlsx-Sheet1-Abbreviation; pgen.1005309.s009.xlsx-Sheet1-Abbreviation
Caption: of the citrate cycle were elevated to a significantly lesser degree (Fig 5A and **S4 Table**)  CM gene expression in Met depleted mosquito.Differential gene expression in iLuc and iMet was calculated by comparison with 72h PE mosquito with a false discovery rate (P value) ≤0.01 (Zou et al., 2013). The control 72h PE was compared to 6h PE.(XLSX)  Click here for additional data file

Paper: PMC4497655
